Paper: PMC5701918
Source: Rummagene, which extracts columns of genes from supplementary tables. Genes are given as human symbols even where the study used another organism, and not in the table's order.

Column: fped-05-00244.nxml--Locus
Caption: fibrosis, oro-facio-digital syndrome (OFD), nephronophthisis (NPHP), and Bardet–Biedl syndrome (BBS). To date, mutations in **1**  Summary of known MKS loci and identified genesMKS1TMEM216TMEM67CEP290RPGRIP1LCC2D2ANPHP3TCTN2B9D1B9D2TMEM231C5orf42CSPP1KIF14TMEM107TXNDC15CEP55
Genes (12): RPGRIP1L, TMEM107, TMEM67, CC2D2A, CEP290, TMEM231, TCTN2, B9D2, NPHP3, KIF14, B9D1, MKS1

Column: fped-05-00244.nxml--Gene
Genes (17): TMEM67, B9D1, TMEM216, MKS1, KIF14, NPHP3, TXNDC15, TCTN2, CPLANE1, CEP55, B9D2, TMEM107, CEP290, RPGRIP1L, CSPP1, CC2D2A, TMEM231
